Gene lists read by software from the paper's tables and supplementary files (Rummagene). Names were converted to human gene symbols, whatever the organism studied; row order is not kept.

Genes (226): RANGRF, HOMER2, FUT4, BCO1, JARID2, PRPF6, ATP6AP1, LRRC1, TXNDC15, OLA1, KLHDC4, SERPIND1, TRIP13, BNC1, BARHL2, LARS1, BDP1, MTHFSD, ENDOD1, POU3F4, MT-CYB, ZC2HC1A, VASP, COX4I2, APMAP, CRISP3, CIRBP, NPHS1, COX6A2, TAPBP, MED9, KDSR, SORD, ERF, SMIM8, CDV3, NDUFA7, AHCTF1, S100P, TSEN34, NOM1, HIKESHI, SRFBP1, DBF4, ANP32D, CIRSR, SRSF5, DPYS, MLEC, A2M, GRHPR, MED11, IFI44, ENO3, SERPINC1, SOD1, SEPSECS, PGAM2, RPS24, NCKAP1, NGRN, RSF1, NPPB, UBE2U, HAL, RBX1, PEX6, MGST1, TP53BP1, C8B, HSD17B10, TDO2, MT-ND3, UBE2C, QDPR, ANKRD11, PLG, ZNHIT6, MIER1, NDUFB8, ARG2, UQCRQ, KCNJ16, MRPL21, CCDC9, NDUFB9, F2, COX7C, H2AJ, MRPL48, SHLD2, MT-ND1, MYO18B, AGR2, AQP8, GJA8, MYL6, CHST14, PSMB6, SRSF4, TUBA1B, HPX, SRSF1, DRAP1, POU2F1, RAB2A, C6orf58, AKAP1, CTSB, BARX1, CKS1B, ODC1, TRIM14, INO80C, CRMP1, SLC46A3, YAP1, ZRANB2, RBP2, DOCK1, UPF3B, PNPLA3, PDXP, HACD2, RHOC, STS, SPCS3, DAD1, FKBP1B, M6PR, NPM1, AKR1A1, ST6GAL1, SUMO2, MT-ATP6, TFAP2B, IYD, TESMIN, AOC2, CP, VSX1, H1-1, CFAP52, DNAJA1, CTSH, FER1L6, AGPS, ITIH2, KNG1, BHMT, ARHGAP5, NUCLEOLIN, GSTM4, PGC, FBF1, B4GALNT2, MRPL14, IGF2BP1, GTF3C6, FASTKD3, CEP20, SERPINF2, LDHD, OBI1, BLVRB, QKI, MEGF9, DDX21, PLCH1, CETP, COX5B, SOD2, MT-CO3, KRT7, RPL27, PNP, ATP2A3, C6, GNRHR, LITAF, MRPS28, SMPD1, PITPNB, TFPI, PDAP1, GALM, NLRX1, ETV6, LIN7B, PLCB2, AMDHD1, RCVRN, ESD, NDUFAB1, URGCP, ETNK1, RHOT2, BFSP2, QPRT, ST7, PCLAF, LIM2, FCGBP, RPS6KA3, MT-CO2, ARF1, DDX3Y, SCAF1, VGLL4, SEC24C, DBN1, CHN1, FKBP4, HELT, FAM20B, MYOM3, MT-CO1, FTSJ3, PSAPL1, EIF2S2, PACSIN3, AP1S1, CINP, FEZF2, OTX2, CSNK2B
Column: pone.0098564.s005.xls-Sheet1-Symbol
Caption: upregulated. A complete list of differentially-expressed genes and their expression levels is provided in **Table S1**  The stickleback genes found to be differentially expressed in 3dpf embryos of mothers exposed to a predator compared to embryos of control mothers. Direction: “up” = higher expression in embryos of mothers exposed to a predator compared to embryos of control mothers, “down” = lower expression in embryos of mothers exposed to a predator compared to embryos of control mothers. FDR = false discovery rate (p-value corrected for multiple testing), logCPM = log(adjusted counts per million reads) from edgeR analysis, FPKM = fragments per kilobase of exon per million mapped reads, the count method used in Cufflinks analysis, “shared?” = whether a gene was identified as differentially expressed using both EdgeR and Cuffdiff analyses (yes) or in one analysis but not the other (blank).(XLS)  Click here for additional data file

Genes (5): PSAP, VTN, S100P, SOD2, EEF1D
Column: pone.0098564.pdf-1-Unnamed_13

Paper: PMC4041765
